Paper: PMC11142778
Gene lists read by software from the paper's tables and supplementary files (Rummagene). Names were converted to human gene symbols, whatever the organism studied; row order is not kept.

Column: medi-103-e38432-s003.xlsx-Table_S3-gene
Genes (159): AIFM1, ALOX15, BAX, BCL2, BID, BIRC2, BIRC3, CAMK2A, CAMK2B, CAMK2D, CAMK2G, CAPN1, CAPN2, CASP1, CASP8, CFLAR, CHMP1A, CHMP1B, CHMP2A, CHMP2B, CHMP3, CHMP4A, CHMP4B, CHMP4C, CHMP5, CHMP6, CHMP7, CYBB, CYLD, DNM1L, EIF2AK2, FADD, FAF1, FAS, FASLG, FTH1, FTL, GLUD1, GLUD2, GLUL, H2AB1, H2AB2, H2AB3, H2AC1, H2AC11, H2AC12, H2AC13, H2AC14, H2AC15, H2AC16, H2AC17, H2AC18, H2AC19, H2AC20, H2AC21, H2AC25, H2AC4, H2AC6, H2AC7, H2AC8, H2AJ, H2AX, H2AZ1, H2AZ2, HMGB1, HSP90AA1, HSP90AB1, IFNA1, IFNA10, IFNA13, IFNA14, IFNA16, IFNA17, IFNA2, IFNA21, IFNA4, IFNA5, IFNA6, IFNA7, IFNA8, IFNAR1, IFNAR2, IFNB1, IFNG, IFNGR1, IFNGR2, IL1A, IL1B, IL33, IRF9, JAK1, JAK2, JAK3, JMJD7-PLA2G4B, MACROH2A1, MACROH2A2, MAPK10, MAPK8, MAPK9, MLKL, NLRP3, PARP1, PGAM5, PLA2G4A, PLA2G4B, PLA2G4C, PLA2G4D, PLA2G4E, PLA2G4F, PPIA, PPID, PYCARD, PYGB, PYGL, PYGM, RBCK1, RIPK1, RIPK3, RNF103-CHMP3, RNF31, SHARPIN, SLC25A31, SLC25A4, SLC25A5, SLC25A6, SMPD1, SPATA2, SPATA2L, SQSTM1, STAT1, STAT2, STAT3, STAT4, STAT5A, STAT5B, STAT6, TICAM1, TICAM2, TLR3, TLR4, TNF, TNFAIP3, TNFRSF10A, TNFRSF10B, TNFRSF1A, TNFSF10, TRADD, TRAF2, TRAF5, TRPM7, TYK2, USP21, VDAC1, VDAC2, VDAC3, VPS4A, VPS4B, XIAP, ZBP1
